Paper: PMC8565065
Gene lists read by software from the paper's tables and supplementary files (Rummagene). Names were converted to human gene symbols, whatever the organism studied; row order is not kept.

Column: 13195_2021_921_MOESM2_ESM.xlsx-M_-_C_filt-Symbol
Caption: Additional file 2. Complete microarray
Genes (127): AIF1 ALDOC ALLC AMBRA1 APOL1 ARC ARHGAP33 ARSG BHLHE23 BHLHE41 BICDL2 BRF1 BST2 BTG2 C1QTNF9 CCAR1 CCNDBP1 CD72 CDH15 CFAP144 CFAP43 CIMAP1D CISD3 CNST COL10A1 COL20A1 COL9A3 COLQ CPO CRELD2 CXCR4 CYP27A1 DACT1 DBNDD2 DGKA DHCR24 DHCR7 DNAH2 DNAJB13 DRAM1 DUOXA1 EGR2 EGR4 EN2 FAM222B FAS FAT1 FDFT1 FDXR FKBP11 GPR45 GPSM3 GRIN2C HLF HMGA2 HMX1 HNF1B HPX HSPA6 IFI44 IFI44L IFIH1 IFIT1 IFIT3 IFITM1 ILF2 INSIG1 INSYN2B IRF7 IRF9 ISG15 ISG20 KANK3 KCNA6 KRTAP5-8 LDLR LGALS9C LHX3 LOC391322 LRGUK LRP3 LRRN2 LYG1 LYNX1 MBTD1 MOB1B MON1B MVD MVK NOL3 NPB NR1D1 NUPR1 OASL OLFM2 OSCAR OTP OVGP1 PAGE2 PDIA2 PFDN6 PFKL PPDPF PROC PRR11 PTBP2 RAVER1 RIGI SLC13A3 SLC35E3 SLC38A8 SLC67A2 SLIT2 SPOCK2 STAT1 STOX1 SYNGR4 SYT1 TCOF1 THADA TNNC2 TTC28 UBR5 VCAN WDR5B WIPI1 ZNF511

Column: 13195_2021_Article_921.nxml--Symbol
Caption: SH-SY5Y cells were transfected with full-length ApoER**2**  Expression of genes upregulated by full-length ApoER2 overexpressionLRP3LDLRAPOL1INSIG1DHCR24MVK
Genes (6): APOL1 DHCR24 INSIG1 LDLR LRP3 MVK
